Paper: PMC7323146
Source: Rummagene, which extracts columns of genes from supplementary tables. Genes are given as human symbols even where the study used another organism, and not in the table's order.

Column: FSB2-34-10505-s002.xlsx-Sheet1-Target_gene
Genes (5): CCL2, CXCL8, IL1A, IL1B, IL6
